Paper: PMC10763722
Gene lists read by software from the paper's tables and supplementary files (Rummagene). Names were converted to human gene symbols, whatever the organism studied; row order is not kept.

Column: jci-134-169753-s015.xlsx-Munka1-Gene; jci-134-169753-s015.xlsx-Munka1-SYMBOL
Genes (22): TRDN, MYH7, FKTN, RAF1, RBM20, PLN, HADHA, LAMA2, RYR2, MIB1, CREB3L3, AKAP9, MYH6, LMNA, MYBPC3, CBS, TRPM4, TNNI3, DSP, PCSK9, BAG3, TTN
